Source: Rummagene, which extracts columns of genes from supplementary tables. Genes are given as human symbols even where the study used another organism, and not in the table's order.

Genes (7): CD4, CD19, NCAM1, PTPRC, CD8A, CD14, CEACAM8
Column: DataSheet1.pdf-3-Unnamed_1

Genes (584): DRAM2, MRPL3, TTC13, PSMD1, PKNOX1, DPP7, DTX3L, APOBEC3C, CR1, FOXO1, SRP9, ACTR1B, EPSTI1, YY1AP1, MAGOH, DRAP1, ILK, NAPG, C8orf33, PSMD2, SLFN12, MRPL16, ZNF567, OAS2, PTPN22, TBL1XR1, LETMD1, SNX6, ASAP1, FBXO25, PTPRC, SEC22B, TTK, CALR, FAM217B, HACL1, RNF19A, ZNFX1, SRP72, SHLD2, FAM89B, DMPK, HELQ, ATG5, MBNL2, IFFO1, RIGI, RAB1A, SLC25A19, MAGT1, CEP20, PLTP, IL6ST, PARN, DSTYK, PIK3IP1, GABARAPL2, CNDP2, TLR7, ZNF22, CEP95, ZFP30, CHID1, TIMM21, VPS39, CES2, MLEC, RABGAP1L, ZC3H14, BLZF1, LIMK2, TMX1, TP53BP1, ZNF766, DNTTIP1, STT3A, RTP4, GOLGA1, DUSP28, GTF2A1, NSD1, HFE, DDOST, SLC25A32, SLF1, ERMARD, CEP41, TCAIM, ZNF101, CTSC, RBM48, TSLIG3A, SPTSSA, ERG28, ARHGAP25, MRPL15, GOSR1, INSIG1, TGFBRAP1, SBDS, METTL5, GORASP2, TRAM1, LPCAT3, RAB8A, DHRSX, ATP1B3, TWF1, RAB18, SHOC2, RNPEP, GTF2F1, LPIN2, SLFN5, SIL1, OAS1, ZNF195, PPP1R14B, PSAP, ANKRD29, RPL38, MVD, PPIB, P3H1, VDAC3, ZNF28, ASCC2, TAX1BP3, IFIT2, DHX29, RPL34, ARHGDIB, CHTOP, TRIR, MASTL, GNGT2, MRPS10, DHX57, SAR1A, NIPA2, DNM1L, RACGAP1, COPS4, IRF7, CAPZA1, MGLL, GOLGA5, DZIP3, ZNF268, CXCL11, AHI1, FARP1, CCDC102B, FAM219B, PARP1, SUPT20H, SEPHS1, IFIT1, BIN2, GPR34, HSD17B8, ITM2A, RBBP7, ZC3HAV1, MRPS16, TRIM69, MS4A6A, CLC, DUSP3, TAPBPL, BNIP1, CD4, AKTIP, BTRC, QTMAN, ATG16L2, ING1, SYNGR2, ARL14EP, FKBP3, B3GNT2, DHRS7B, POP7, TIMM44, CNOT7, CCT8, SYNJ1, ORC6, RBM41, LANCL1, RNF130, SDHD, CDC16, GTF3C6, LAMP2, ZNF669, CDC123, ACP1, CYB5D2, PDCD1LG2, ZNF274, CGRRF1, VAC14, PEPD, CHCHD3, HCFC2, TRIM5, TMEM263, PAM, UBA5, ABRAXAS2, SNX5, ARHGAP9, LHFPL2, STAP1, PTER, RBBP9, SNX4, ZNF780A, CAPZB, SCAMP2, IDH1, SP140L, PARP9, TMEM223, LUC7L2, AK2, SLC12A9, CDCA7L, PDIA3, CDC42, MYNN, GMIP, CD47, TRAP1, LDLR, SLBP, C18orf21, PLRG1, L3MBTL2, SQLE, NUP42, PRELID3B, AURKA, TCN2, COPE, NOP16, ARL1, MED8, STMN1, ATG4A, LGALS9, PNRC2, NAPA, TP53I3, ATP5F1A, ANKZF1, CES1, TSPAN4, RPL23, TBCA, SLC30A9, EXOSC5, SLC3A2, UBE4A, CYB5R1, IDI1, ACTR1A, NMRK1, MOAP1, ARHGAP11A, HPSE, ATP10D, PDHB, PSMD13, TNFSF10, SRGAP2, NUDCD2, SOAT1, TMED9, RPN2, SHFL, UBA3, RBM18, CNTLN, ZNG1B, CINP, ERP44, NANS, TARS2, LDHA, ASF1A, ABI1, ATR, COMMD7, COMMD9, ADRM1, MGRN1, TXN2, SLC35F6, ZNF75A, PHF5A, PDIA4, CASD1, AP2M1, ECHS1, RPUSD3, AKIP1, SLC35A4, GLMP, C1QC, RBMX2, ST7L, COPB1, SUCLA2, AK3, PARP15, SUCNR1, CDK2AP2, CXCL10, MFSD1, MSH3, KLHDC8B, CCDC170, OSGEPL1, UNC93B1, ADNP2, PLD3, SRSF8, MCUB, PPWD1, RAB42, DHDDS, BCL2L13, OSGEP, TXNL1, TGIF1, TMEM256, MRPL30, UBE2I, ZNF276, UBE2N, CNRIP1, SLC36A4, ACADS, USP18, BUB3, CBR1, RPLP2, FASTKD2, C3orf38, NDUFAF6, MRPL9, EXOSC10, SCO1, EXOC7, TCF12, MCFD2, DEPDC1, DENND2D, LMAN1, CYC1, PON2, OSTC, HDHD5, SP110, XRCC5, CXXC1, GTF2H1, ZNF354A, RPA1, HECTD3, BST2, LNPK, L3MBTL3, ARL2BP, DRC8, SMIM29, PHAX, P4HB, ZNF322, TM2D3, SURF4, FBXL5, BNIP3L, FAM3B, XPA, STARD4, AKR1C1, RPS21, PHACTR4, CDIPT, RSL24D1, WDR48, TSLIG3B, CCT3, PMP22, TPT1, PRPF31, MAGED2, MT-ND3, PSMF1, DCPH1, GNPDA1, ELL2, DGKZ, ARPC5L, APEX1, SMU1, C11orf98, CD8B, RPS6KC1, UEVLD, MCM4, MAPK8, PIGG, HAVCR2, PSMD11, NT5C2, USP11, NBPF1, CPM, PARP2, ENOSF1, CTSD, CABIN1, BST1, ACVR1B, TTN, TOR1AIP1, GGCT, GZMB, KIF13B, IFI27, RWDD4, HES1, ARHGAP18, INTS11, RNF135, PLA2G15, RELT, ERI2, ANAPC5, CASP10, MILR1, FBXO6, WDR43, COPS7A, AK6, MAPRE2, ACSL3, NAA16, MLX, RNF11, GZMK, CYRIA, ANKMY2, NQO2, ZNF569, AGAP2, CLMN, PSMC2, EIF5, SAMD4A, KRABD5, C2, PDIA6, CCDC25, UBE2L6, ACAT2, LAP3, IER5, TANGO2, BIN3, MED29, CD36, PEX13, NRBP1, CREG1, SNX1, DCTN1, RFC2, DCP1A, TMEM123, SCYL1, DERL2, IFIT5, UBE2L3, CTSA, FRMD4B, HADHA, AP1B1, FADS1, RNF187, MTMR1, TRIM27, KIAA0319L, THBS1, DARS1, C1GALT1, CISD2, HSPA5, C11orf58, RAB24, LSM12, UQCRB, YBEY, ERCC3, TOR1A, DTD1, GNG11, SIGLEC7, CCNC, CRBN, ZNF117, WWC2, M6PR, MX1, DNAJC21, TZMP1, DUSP12, MTRFR, SRPK2, RTCB, C8B, BLOC1S5, OMA1, LAIR1, SSBP3, SNAP29, DYRK4, HERC6, RNF115, RPS24, METTL14, APOBEC3G, ENTPD6, NAGK, BARD1, TINF2, CXCL13, ABI3, TMEM41A, CHST12, NFRKB, MRPL19, TIPRL, STAT2, MMADHC, SHISA5, SAMD3, ABHD3, CCNYL1, PARP11, IER3IP1, SYS1, ZCCHC17, MS4A4A, ELAC2, C21orf91, MED18, TIGIT, MKNK1, KDM4A, MAF1, ADH5, AKAP7, VRK3, CLSTN1, BECN1, CEBPB, MRPL4, LRRC59, PLEKHA1, EXOC2, SCARB2, STX7, IL17RB, KIZ, CASP9, CD8A, USPL1, HSPA8, YIPF2
Column: Table5.xlsx-monocytes_macrophages_IDEAS-Supplementary_Table_5

Genes (501): PSMA7, SERPINI1, AKR1A1, TMED9, ARL1, EDEM1, ISOC2, PSMD8, PSMB5, APMAP, RNF144B, MAP4K4, COPS4, CYB5R1, EVI2A, SRF, UEVLD, PIM3, COMMD3, SOCS3, ARL5B, TBCB, SMAP2, UHRF2, ARRDC3, ZNF568, ACTR10, HDDC2, ENOSF1, RAD51B, ZCCHC10, C1orf162, ACP5, LCP2, PPP1R15A, CCL3L3, UROD, LMBR1, AIG1, ALDH1A1, CCR7, MED28, FAS, TANK, CLEC4D, LPXN, MGST2, PIK3C2A, CSNK1G3, SYNGR2, CSGALNACT2, FOSL2, IFT22, STS, PIGF, GUSB, SLC2A3, BEX4, CCDC66, SPAG5, FAHD1, CLCN4, LSM1, METTL9, CLN5, PTGS2, HLA-DRA, SDHAF4, FBXW7, CRYZL1, IER3, AKIP1, CWC27, MMADHC, FOS, CFLAR, ZNHIT3, E2F3, ARID5B, CHLSN, DENND10, TMEM237, HMG20B, FCGR1A, PDCL, DCTN6, ADGRE2, MRPS16, EREG, SOD2, ATXN3, HELB, NEIL2, DYRK4, RIPOR2, SEPTIN8, BCL6, PPCS, SLPI, TMEM14C, ALAS1, NFIL3, DOCK5, ASB13, TMEM141, FCGRT, RNF14, SNX17, RPL38, SIAH1, CCDC32, NGDN, PPIE, QPRT, ACOT4, BCAP31, PUS10, SAT1, LILRB2, CBR3, HSD17B14, RPS6, G0S2, ETFB, ZRANB1, NFE2L3, YEATS4, NBN, NUDCD2, RPN2, ZC3H8, HPF1, SCCPDH, DCTN2, DLAT, DNAJB9, KLF2, TUBA1B, CCL20, LARP1B, VSIR, SDHD, NDUFAF3, RPL37A, RBBP8, NCOA2, RNH1, TOLLIP, POLR3GL, PILRA, ARF3, CSF3R, UBALD2, FLOT1, HLTF, CIRSR, NDRG1, BTG2, S100A9, MXD1, IFITM2, SLC20A1, RPS24, POLR3F, SUCO, SIPA1L1, DPEP2, CREM, CD68, PRDX4, SAMM50, CLK2, UBE2L3, TNIP3, RIPK2, CZIB, BHLHE40, EIF2B3, ZNF429, RAB24, ALG5, ZNF490, MED7, COXFA4L3, RGS2, VTI1B, KRABD4, ASAP1, AREG, HIGD1A, TMED3, GPR34, SMIM30, ZC3H18, IFTAP, ZBTB43, WTAP, IER2, ACSL5, PIGC, UIMC1, VAT1, FAAP24, OAT, SMIM7, CSPP1, F8, ALDH7A1, WASHC3, TRA2A, FPR1, ACOT2, ACADM, GYG1, TLE4, GCHFR, LYN, HIVEP1, H3-3B, TCEAL1, NUDT5, LSM4, FAM50A, STK26, XBP1, GK, TNFAIP3, TMED10, SELL, COMMD9, PIBF1, GADD45A, OGFOD3, DNASE2, FKBP2, NADK, CMSS1, GABARAPL2, ST3GAL6, KIAA0753, HTATIP2, SLC39A8, FMO4, PTGR1, NSA2, PNPO, CD300E, PLGRKT, SEC14L1, RABGEF1, RPL24, HMGA1, POLR1D, PDCD6, TET2, CRADD, LAIR1, OSM, MRPS10, ARHGAP26, VEGFA, CLEC4E, PPIF, ERGIC2, CDCA2, PRDX3, VMP1, CCPG1, TRDMT1, CHSY1, ZNF583, UBE2B, AKAP17A, TNFAIP6, ZNF449, NFKB1, CAPNS1, PON2, VWA5A, PI4KA, DEF8, SAC3D1, LMAN2, IRAK3, SCLT1, SLC49A3, ARL6IP1, SAMSN1, PSMD10, RIT1, SERPINB6, COPS6, SEC11C, FFAR2, ZNF267, MRPL40, NR1D2, GID8, SUMF1, STMN1, RWDD2B, MCL1, TXN2, ETFA, HPS1, GAA, AKR7A2, PEPD, KDM5B, EMC7, ARK2N, FAXDC2, AFF1, ELAVL1, HIF1A, MDH1, CEMIP2, NFRKB, NFKBIA, JCHAIN, HCCS, ARLN, FUOM, MRPS11, AP1M1, CYP2U1, RNF145, DPP7, RPL39, CTSD, ZNG1A, ZNF611, TIPE2, STAG2, RLF, HSPA1B, TMEM154, CXCL2, IER3IP1, TIMP1, TRIB1, VPS45, SKP1, WDR41, SUMF2, YAF2, ZNF92, AGA, NDUFA10, MTF1, CFAP298, CYTIP, QDPR, HIVEP2, PES1, PLA2G15, ORC6, PKD2L1, SEC62, JARID2, AK3, NUDT6, FAHD2A, LRPAP1, LILRB3, RILPL2, LYPLAL1, COPZ1, SLC15A3, FLVCR1, TAF7, SNAPC1, H2AC6, FBL, DNAAF2, MED14, RMDN3, KATNBL1, TNIP1, CXCR4, RP9, GGTA1, SMCHD1, FPR2, CA2, FKBP5, LACTB2, USP12, MRPS31, ZNF347, MAF1, RPL35A, FRRS1, CKAP4, PHF11, BTG1, TFDP1, RALGAPA2, APBB2, RAPGEF2, MOSPD1, RBM23, PIM1, CIB1, NFKBIZ, TAB2, DNAJB1, PEBP1, SLC66A3, CTSC, MAGED2, CAPG, NNMT, RPL22L1, SLC16A10, GEMIN5, YIF1A, SRGN, ETS2, UBE2D1, CCDC7, TNFRSF1B, UBE2G2, MTX2, TRIP6, PPP6R3, PPCDC, B3GALNT1, ASAH1, BCL2A1, ARRDC2, SUCLG1, PELI1, CCL4L2, FCGR3B, PTEN, FAR2, TLR2, LAPTM5, VKORC1, NSMAF, UCHL3, CXCL8, TMEM147, ATP6V0D1, MRPL35, GPR183, CLYBL, TAF1D, CD55, SLC25A37, CCDC59, ZFP36, LIMK2, RFC2, NIT2, CARD19, TSEN34, ZNF281, TTC12, EMC3, SLC4A8, IL1B, MARCHF5, JAML, SDHC, NECAP2, MRPL48, FTL, N4BP2L1, NDE1, ZFAND1, ACAT1, GTSF1, PSEN2, EPHX1, MRPL24, DUT, MGLL, DDOST, NAMPT, PNRC1, EXOSC4, BIRC3, PHB1, VDAC3, MAP2K3, PPA2, ABL2, BASP1, PTRH2, INTU, DEPDC1, GNPTG, H1-0, RHOBTB2, H3-3A, RNF169, REL, EIF1, B3GNT2
Column: Table5.xlsx-monocytes_macrophages_IDEAS-Unnamed_4

Genes (692): LIN7C, CDC42BPA, CPEB4, SUCLG2, FAM120A, TGOLN2, SPN, PHF3, HIPK2, NDUFS6, SLF2, ARLN, AIF1, ABCG1, PARP4, HERC4, SUCLG1, ACSM3, AP2S1, NDUFA6, TRIM25, EPB41L4A, PIP4P1, SMIM14, CLIP4, PDCD5, BNIP2, DHX40, GSPT1, SLC12A6, CD46, COQ6, PARK7, KLHDC10, VPS50, CORO2A, YIPF6, DENND4C, FER, UGGT2, CEP44, MEGF9, GGA2, ARFGEF2, RTF1, FLVCR2, EFR3A, MFN1, URI1, GNPAT, TCTN1, DOK1, RSPH3, NSUN4, PSMB1, PPP2R5A, TRHDE, TIMM13, CLPTM1L, CD109, PIK3C3, BLOC1S1, PDE8A, ARL13B, HECTD1, MAP4K5, BFAR, BRD7, ATOX1, FAM107B, MYB, ZC2HC1A, PSMA5, LYRM7, BABAM1, SCRN3, KLHL6, SLC35F5, WASL, GALNT12, CIAO2B, ATL1, JAML, KCNE3, CERT1, FEZ2, MAN2A1, MIS18BP1, RPL12, TTC39B, ATP5PD, PGD, LRP1, ATP5F1D, COMMD7, RNASEL, SPIDR, MINK1, MAP4K3, ANKRD50, NIPAL3, SH3PXD2A, ALAD, HP, STING1, ZCCHC2, MBD2, GLTP, FRMD4A, NME1, SEC61G, PPP2R3A, GOLGB1, NDUFA11, TBC1D4, SEC61B, TSPAN14, PTGR2, PTPN11, EPAS1, PYCR2, MZT2A, CIMAP1B, SCOC, RPRD1B, DDX3Y, ANGPT2, SLC7A8, RBAK, TRIM44, PNPLA4, SMAD2, PREPL, LSM7, VPS37C, TMEM208, CERS6, DYNC1I2, APOL6, AKAP9, NBEAL1, TMEM205, DOCK11, FIG4, ST13, SCO2, OXR1, DNAJC2, AKT3, ITGB8, CHD9, TMBIM1, DOP1A, MAN1A1, NARS1, STS, DST, APLP2, CLCN4, TK2, OVCH1, NCBP2, CCDC167, MRPL21, GRINA, GABARAP, PPFIA1, ACER3, LARP4, CCDC125, PSD3, DOCK1, LAMB1, SECTM1, UQCC3, GLMP, XRRA1, RNF214, GOLM2, ECHDC1, WLS, KIF13A, DDIAS, NCF2, DDX19A, BTK, NDUFA12, LARS1, ZNF397, ACOX1, GRK3, STIM1, EIF1AX, RASA1, CLEC2B, TNIK, RNF170, SYNJ2BP, NUCKS1, MDFIC, GSDMD, GUK1, ECPAS, C8B, MS4A14, ARSD, DCUN1D4, ATG16L2, ZNF254, FFAR4, STX12, APPL1, TENT5A, LAMTOR4, USP33, UBR3, CCNI, NOP16, ATP2C1, NPC2, CNTLN, UNC5B, PDK4, MSR1, CREB3L2, SETD7, ABCG2, CXCL16, QSER1, ATP5PO, RIC8B, AHI1, LGALS1, ATL3, GSTK1, AZI2, MTCH1, USP25, BLCAP, REEP3, TRIQK, AMIGO2, ANO5, PTPN12, LSM14B, NDUFAB1, SLC25A46, NUP160, RHBDD1, YY1, EIF2AK4, SEL1L, POLR2G, EDF1, NKAP, SEPTIN10, CMTM7, RALBP1, MFSD6, ADNP2, ATIC, PKD2, LARP7, LNPEP, CD302, LPP, ABHD2, SNX14, FABP4, P2RY1, ARRDC4, NDUFB8, OSBPL11, SLC47A1, P4HA1, EXTL2, EPB41L1, DERL2, MTPN, ZNF181, TLCD2, OLR1, MAP3K5, RXRA, ZNF124, ATP1B1, PHF20, ACADM, PRIM1, PTPRO, CCDC88A, TFDP2, TMEM106B, APRT, ZNF589, TMEM250, ZNF605, SIDT2, CLCN3, GARRE1, ZBTB44, RHOC, EIF2S2, PDLIM2, SASH1, NIT1, ALDH9A1, RASAL2, AGL, NCKAP1L, FGD5, PLIN2, SPARC, DFFA, NLRC4, BRCA1, LZTFL1, EXOSC8, VPS36, DCAF5, CXorf38, ACO1, SECISBP2L, ANO10, LAGE3, PDE4DIP, SEM1, DDHD1, DSC2, TRPM7, MSL1, SNX2, ELOC, EVI5, ZDHHC21, CDK9, DENND5A, TARS1, TCF7L2, MKRN1, FMNL2, RNF20, MIX23, BBX, USO1, REXO4, GPRIN3, ARL6IP1, KIAA1143, IRS2, SOS2, ATP7A, NOPCHAP1, DCXR, LSM5, FKBP3, AGFG1, RGS12, COX15, CUL3, MYO6, PECR, YPEL2, DENND11, SNRPA1, CTBP2, CHM, ALDH3A2, SNU13, NDUFC2, ARHGEF28, SKAP2, SGPP1, BACE1, UACA, DIXDC1, NUDT9, MRPL52, GBP3, DNPH1, SLC6A6, ADIPOR2, EPN2, TRIM14, SCAMP1, TAOK3, SMC3, MAML2, TRIO, TMEM63A, CMPK1, PSENEN, MISO1, RAB3GAP1, RYK, TTC4, CD300LF, WDFY3, DNAJC15, TM6SF1, CYC1, PKIA, PEX19, HDAC2, SOWAHC, SLA, SSR4, CEP350, RNF217, PROS1, CRYBG3, MCM9, ACKR3, FAM8A1, UFL1, PCMTD1, RUNX1, TRIM4, NRDE2, FDFT1, RBBP5, ABHD5, IPO8, ACVRL1, PTMS, NOL8, OPN3, BAG5, ZSCAN32, CDC42EP3, TAF1B, TOP1, UTY, SMAD5, GCC2, OSTC, FGD4, MAN2B2, PDE3B, CD37, TLK2, CMTR2, OSTM1, CAMSAP2, GPA33, SNRPC, DCAF10, RABAC1, SLC25A24, BBS2, SIGLEC11, VPS33A, PSME4, SMNDC1, KLHL8, CEP170, MAP1LC3B, HSDL2, CAPRIN1, PKN2, ANKS1A, USP40, TBC1D15, CC2D2A, LMO4, STAU1, KCNAB2, MRE11, MSANTD4, HIGD2A, LIMA1, RNF168, ZNF441, MAGOHB, RIPK1, PGLS, HACD3, PHIP, PDCD6IP, NAA38, AMD1, IFNLR1, RAB12, ZNF25, DDX60L, PHPT1, SMC1A, SARAF, SPG11, MGAT3, BTBD1, SORT1, RTN4, MMD, PTPRM, MINDY3, RNPEPL1, TTC3, SKIC3, DDAH2, ATG14, TBC1D9, REST, TRMT5, MTIF2, LUZP1, HSD17B11, CDCA7L, ZFP91, PDCL, ACTR8, IPO7, TMEM131L, TXNIP, HADH, SEPTIN11, SHTN1, ATP5MGL, TRIP12, ZNF808, ST3GAL2, ERGIC2, PAQR5, DNAJB12, CIAO1, TANC2, STAM, SVIL, PSME2, MIEN1, ARHGAP6, FKTN, CAT, ATR, HNRNPUL2, CACUL1, HEATR5B, RNF146, RPS14, CITED2, SLC44A2, FAABTP, EIF4EBP2, EEA1, MON1B, PSMB6, CD101, ZC3H13, UBN1, AMOTL1, MOSPD2, TBC1D12, DIAPH2, ZNRD2, UHMK1, ARMCX3, SAP30L, FHL1, HILPDA, NDUFS7, MIA2, SSR2, CHP1, IMPACT, GATAD1, ZNF106, SLITRK4, PSMB8, GCN1, EIF5B, PCCA, ZFAND2A, PSMB3, LRRCC1, MSH3, GPATCH11, TRPC6, COX6B1, AKAP5, ACAP2, NRIP1, MACC1, ZRSR2, YWHAB, EMC6, ANOS1, DOK2, NBR1, DHX36, AOC3, ALDH2, ADAM17, SPOCD1, PAFAH1B2, AAK1, LONRF3, COX5A, CCDC50, CCSAP, SNRPF, CCPG1, ARMC8, DDT, MGAT5, TMEM245, HIKESHI, MRPL23, DLD, MAPK14, MME, ROCK2, SS18L2, GEN1, BRIX1, ING2, RTN1, OCIAD1, GCNT1, DTX4, SMC6, AGGF1, BAZ1B, ROCK1, CPSF2, GTF3C6, VAMP5, TBC1D5, NSRP1, GABARAPL1, CHD7, SIK2, RPL36AL, ALOX5, SRA1, MANBA, CDC42BPB, STK39, NOC3L, ARHGEF10L, DNMT3A, ATRX, NUS1, ITSN1, NPTN, IWS1, SLC11A1, ITPK1, NFIA, PPIG, DDX18, SDCCAG8, EIF1AY, MRPL36, ATP10A, DDX41, MRPL41, CEP63, NEIL2, DNAJA2, PECAM1, OSBPL1A, SSH2, RRM2B, PCOLCE2, SMDT1, PSMB9, CUL2, HK2, ALPK1, TSTD2, NLRP1, ERGIC1, TAX1BP1, NDUFA13, SYNC, SNX13, RBMS2, STK3, TGFBR2, UTP14C, H6PD, MAN2A2, RPS4Y1, FGD2, RTN3, VGLL3, MPZL2, ZYG11B, SNRPD1, KANSL2, CPED1, NDUFB11
Column: Table5.xlsx-monocytes_macrophages_IDEAS-Unnamed_8

Genes (924): UBN1, TET3, RNF19A, NDUFV2, TMED1, TGS1, LYRM4, NDUFAB1, C11orf71, PDZD11, PALB2, MALSU1, AFG2A, MCPH1, ING4, AP3B1, SKIC8, KRR1, GUF1, PARVG, HSD17B10, SMNDC1, VMP1, ALOX5AP, PPP1CC, UBE2Q2, NDUFA13, UQCR11, PDS5B, CNOT1, CREB1, DCLRE1C, MRPL24, RAB12, RIC1, CCNK, PTPN1, DNAJC16, GBP1, SPRYD4, TBC1D15, PARP9, CEP104, ASH2L, AP3M2, SMG1, MRFAP1L1, RIOK2, ISY1, LAMTOR5, GATAD2B, METTL16, PHF20, ETNK1, FTL, CEBPZ, DHX57, FHIP2A, HDIP1, GTF3C1, MKLN1, CTDSPL2, KDM3B, OST4, GBP2, ANP32E, SEC23IP, ZC3H18, SSR1, CEP295, USP38, PHTF2, PAK2, MRPL20, PLSCR1, ATXN2L, DTX3L, PIN4, STK4, XRN1, PARP14, H2AJ, WDFY3, MIER3, LAMTOR2, SSH2, RICTOR, STAM2, SUCO, LRRC40, LAP3, NOL8, DR1, HPGDS, SNRNP48, NDUFB2, SENP2, NDUFC2, THYN1, TRIM22, ARHGEF3, LAMTOR1, CFAP68, ZBTB11, MMAB, FUNDC1, IK, POLDIP3, UBA52, LST1, TASOR2, FLVCR1, PHACTR2, SF3B3, SAFB, MRPL57, XPO1, H1-0, EXOSC10, HNRNPU, TMEM147, DDX41, AKAP13, PRDM2, C1orf122, HNRNPR, PPCDC, WDR43, OAS3, TRAFD1, LYN, THOC2, ATP5MC3, ZC3HAV1, DHX40, MBD4, SETD5, ATP6V0B, MRPL11, NCAPD3, ACBD5, CISD3, GIMAP4, RNF10, KAT7, KAT6A, CHD8, SURF1, TTC4, PRDX5, RBM22, NF1, ATR, FUBP1, SERBP1, RBMXL1, NUMA1, EBP, NFAT5, MRPL58, ZC3H7A, EMC6, TMBIM4, MAPKAPK2, NFE2L1, ARHGAP9, DGUOK, PLEKHA3, CSNK1G2, UBE2E1, NEDD8, IFI27L2, CMTM6, ETV3, USP15, IL6ST, INSIG2, SEMA4D, SMG7, GOPC, THAP1, HTT, OTULIN, TIFA, PXK, ZMAT2, CYBA, BAZ1B, DYM, CWC22, GSTK1, FKBP5, UTP18, CCDC117, DAD1, XAF1, BRD3, EXOC6, DAP3, HINT1, ING3, DMXL1, SLFN12, RAD17, PSIP1, BRD2, YPEL2, C1GALT1, HNRNPC, CCDC174, STK3, TIMM50, SMARCD1, MOB1B, SUMF1, TNNI2, PSME1, ACSL4, SPOUT1, TARDBP, CSNK1G3, UBR5, EIF4EBP1, TRIM38, NUFIP2, STYX, AKAP10, COPS2, COX6B1, TACC1, CD80, HNRNPA2B1, HAUS6, CCP110, HERC6, POC1B, SMC1A, LMAN1, CDC5L, PPP2R2A, EIF1AX, MT-CO2, SP110, SMARCA5, CD52, SMAP1, KDM5A, PPM1K, EPS15, IPCEF1, DCAF1, ACOT8, SENP7, STAP1, TADA2A, CNOT4, PAG1, IFI44, N4BP1, NBR1, CD9, RABGAP1L, FBXL15, DSE, SLK, RAF1, TENT4B, LSM4, RIC8B, ASH1L, DIDO1, PHF11, RAB29, BRD8, APOL6, NIPA2, CD274, ATP5PF, TLK2, MCM7, TCEA1, S100A13, IRAK4, BLOC1S1, HNRNPF, C9orf72, COX14, TIA1, IFI44L, CEP97, PARG, UBLCP1, FBXW11, ZNFX1, SF3B5, CGAS, PDS5A, PTEN, EPSTI1, PSMB6, SPOP, RPS6KC1, KPNA6, TRIP4, COMMD3, ZNF146, RANBP2, ESCO1, GLG1, UFC1, IFNGR1, PSENEN, RAB8B, TM9SF4, MRPL19, CD2AP, NDUFAF8, HIGD2A, EIF2AK2, SRSF4, FNDC3A, ATP5MC1, TMEM205, DAXX, PTBP1, ERBIN, SUCNR1, TUG1, PRXL2A, RAD21, DDX18, KMT2C, SLC35E1, RC3H2, CBLL1, COX6A1, MCMBP, VHL, MIB1, NUP98, USPL1, ZFP91, TMF1, DCP2, TSLIG1, RNF138, EXOC8, MTF2, MYSM1, TMEM179B, PLCL2, WNK1, MRPL36, MCM3, IL13RA1, USP7, WDR83OS, EXOC4, UBAP2, GGNBP2, RPL36AL, PITPNB, OAZ1, RGCC, CD82, CAMKK2, LYSMD3, LCORL, ITSN2, ZNF75A, LPIN2, HDAC2, TOPORS, C3orf38, PARP2, PHACTR4, RNPS1, RASA2, LCOR, SUPT20H, USP16, ANAPC15, ADAR, MAPK1IP1L, XRCC6, TCF25, SENP6, XPC, BLTP1, CIAO2B, MIA3, TUSC2, NDUFB4, TMEM131, DCPH1, MRPL51, COX4I1, SASS6, UBP1, MZT2B, PPP4R2, TCF12, MT-CO3, HIRIP3, MIS18A, AGTPBP1, ARHGAP26, TNFRSF10A, USP14, AKAP8, PIAS1, CRYBG1, SYNJ1, ZBTB38, TMEM69, STX17, MVD, LRPPRC, PRPF40A, RBM33, ISG20L2, ZNF669, KHDRBS1, UXT, MTLN, INTS8, SMCHD1, HIPK3, TNKS2, MTMR14, CARD8, VIRMA, AGL, PES1, ABI2, MICU2, RAPGEF2, MDM2, ZCCHC10, ARPP19, LIN54, SH3BP1, TMEM208, SP140L, TNS3, BLZF1, NDUFA2, NUDCD1, ZFYVE21, BORA, WSB1, NPAT, GMEB1, IPO9, TOGARAM1, SRPK1, TCOF1, RPP30, DDX3X, N4BP2L1, NDUFA7, SEPTIN6, MECP2, ANP32B, RUBCN, TRUB2, UIMC1, FLOT1, PSMB3, PTCD3, TMEM219, GOLGA2, GADD45A, ANAPC11, KLHL9, CYSLTR2, MICOS10, REST, GBP4, MSMO1, NENF, TXNDC16, RBBP4, KIF3A, RBM17, FASTKD1, NSUN2, ADISSP, HIPK1, PPP4R3B, TSC22D1, HEATR3, PMS1, PATL1, LAMTOR4, MESD, NSD2, TSLIG2, USP37, IVNS1ABP, EIF1AY, LSM5, ZNF254, TMPO, BARD1, VSIG4, ARID2, HTATSF1, CPSF6, VCF1, UHRF2, PDAP1, BRWD1, SELENOF, SC5D, GMPS, E2F3, PRPF38A, MAT2B, ZNF207, FUOM, RCC2, GTF2A1, PSME3IP1, TMX3, NCOR2, NUCLEOLIN, CCDC170, USP34, DEF8, HNRNPA3, ELOB, EMSY, MASTL, MORF4L1, METTL3, DARS1, SPEN, SMAP2, PFDN5, PCNX4, RNF6, YWHAB, RNF144B, CWC25, TNFSF10, ZNF567, RIPK2, CSNK1A1, MBNL1, TWF1, SHFL, UQCC2, CNST, IDI1, CAPG, CASP4, DOCK8, PPM1D, LARP7, CSTB, NAE1, RIGI, MRPL55, ITCH, IFIH1, ISOC1, WDR45, ITPR1, RC3H1, NOP14, EMG1, BUD13, PTPN11, PTDSS1, ATF6, GATAD2A, ZNF566, TOR1AIP1, TFDP1, ACSL1, STAT2, WBP11, SSRP1, ACIN1, NDUFS5, ZNF655, CRNKL1, DCTD, CNOT7, THADA, KIF5B, LANCL1, RSBN1L, SFSWAP, PPP6R3, SAFB2, ATP5PO, COA3, NDE1, RAP1A, TFPT, MMUT, GPX1, HSPA13, POM121C, SPTLC2, DPYD, PIGH, TSPO, RPS4Y1, UBR7, PCED1B, NDUFB7, HMBOX1, CBL, HCFC1, ZRANB1, CNOT8, LGALS1, HERC4, NASP, RAB8A, JTB, NAPG, HNRNPH3, RNF213, ORC2, DDX60, BMI1, NDUFA11, CLK3, CEMIP2, ELF1, CASP3, ZNF33A, TASL, PCMTD2, NOL7, IDH3B, KANSL3, VKORC1, SMC3, ZBTB35, SP4, KPTN, OLA1, TLK1, TTBK2, STAG1, SAYSD1, SFT2D2, VCF2, FMR1, DBI, HSBP1, ARL6IP4, GUK1, KLHL28, SEC14L1, FAM162A, BTN2A1, SSR4, MPC1, TFEC, MORC3, ATAD5, YME1L1, NEDD9, ZNF253, SRRM1, GSTP1, KIDINS220, NMI, PHIP, NAA15, GCHFR, TACC3, FAM76B, TMEM123, CTSH, WRN, GSTO1, BRCA1, ITPA, EDEM3, SP140, TBK1, NCOA2, SLC8A1, ARFGEF2, UCHL5, NUDT21, NAB1, SNX13, CBX1, PUS7L, INO80D, PIK3CG, POGLUT1, DYNLL1, SNRNP25, PPT1, PCBD1, ATP11B, DDX50, ZFX, AATF, P4HA1, NUP50, HNRNPD, ITPR2, SERTAD1, MED13, ZNF276, TGFBR2, SAMD9L, TERF2IP, TRAPPC2L, SF3B1, PYCARD, CERS6, SETX, KMT2E, DNMT1, UBA3, NUCKS1, UTP6, SAMD8, NUP153, RPS19BP1, TAF1, MRPS21, ST3GAL6, NUP58, NAA25, FBXO34, ARIH2, ZNF609, ZCCHC8, TSR1, NDUFB8, RPS14, TOPBP1, TBL1XR1, UHMK1, VCPIP1, LSM7, FGD4, ZNF451, NR3C1, POLR2L, CCT4, NCOA7, OGFRL1, CIB1, SEC63, PTGES3, SENP1, SIAH1, YTHDC1, ZCCHC7, IL7R, CDKN2C, TMEM263, POLK, MARCHF1, SAMD9, RPAP2, MRPL40, MGA, ITGA4, HLA-F, COX7A2, BMAL1, ENOX2, FBXO11, ZNF37A, HNRNPM, PPID, SNX14, CNTRL, S100A4, LRRFIP2, BIRC2, LUZP1, G3BP1, KDM5C, TRIP12, MED4, RO60, ZNF148, S100A6, DNAJB11, SURF6, C9orf78, PGP, YY1, TBC1D5, PPP6R2, ERG28, AP2B1, AZI2, FAM13B, CHD6, UQCR10, CTR9, ARHGAP25, CSNK2A1, CCL24, SIPA1L1, H2AZ1, CLSTN1, TRAPPC6A, FDPS, CLDND1, KLF10, CSNK1G1, TIAL1, LNPEP, FLI1, FRYL, HNRNPK, EID2, NDUFA3, POU2F1, PA2G4, MPHOSPH9, PIK3CB, COPS9, ZBTB24, ASXL2, USP4, BAZ1A, OAS2, ATAD1, TOR1AIP2, OGFOD1, MARCHF7, TERF2, POLR3K, MARCHF8, SP100, ZNF106, ZBTB1, RABEP1, PHF21A, HUWE1, ZNF24, CMIP, PTBP3, LRIF1, TTF2, RPL7L1, CNOT2, TOMM40, UBB, TMEM160, MICOS13, MRPL34, TENT5A, SPATA13, KDM3A, MATR3, KAT6B, ACAT2, YEATS2, COX17, TAF2, ICE2, TXLNG, NDUFB11, HDDC3, YAF2, ITPRID2, ATG3, KDM6A, COMMD1, ZC3H6, XPOT, COX5B, AMD1, IFI16, ANP32A, ZNF197, TANK, ARHGEF6, NSD1, SOCS4, MX2, RPAP3, CEBPA, MIER1, PET117, PLA2G12A, CCDC25, STAG2, KRIT1, CDC73, SRGAP2, RIF1, NCOA6, SKP1, CHCHD10, TOX4, CERS2, JAK2, SNX20, TOP1, TMEM218, MRPL23, GPBP1, HCLS1, QRICH1, OPTN, BTN3A1, LSM14A, MYL6, FBXW7, PTPN22, CISH, SUPT5H, VEZF1, RSBN1
Column: Table5.xlsx-monocytes_macrophages_IDEAS-Unnamed_12

Genes (33): IQGAP1, MME, DDX17, CAP1, SMAP2, ITM2B, SETX, CAST, RNASET2, ATF6, CHD4, SRP72, TNFSF13B, EZR, FCGR3A, TUBA1A, DNAJA1, CXCL10, ARHGAP26, PTGS2, RGS2, TNFSF10, EML4, CCL5, UBXN4, BCLAF1, ACTR2, CAPZA1, PPT1, CKLF, ATP6V0E1, EIF2AK2, APOBEC3A
Column: Table5.xlsx-neutrophils_IDEAS-DM

Genes (73): NR3C1, RAC2, ETF1, ZBTB1, CYTH1, CTSC, GABARAPL2, CD82, HLA-DMB, PRRC2C, CPD, HLA-F, CLK1, KATNBL1, PLAU, TAGAP, TNFAIP3, MAPK6, NT5C2, ANKRD12, MAP4K4, G0S2, CTBS, CYBB, PLXNC1, OSBPL8, TNFSF14, RNF213, HLA-DQB1, GPNMB, LAP3, FCGR3A, ERBIN, MAPRE1, JUN, PPP1R15A, BLTP1, DNAJA1, JAK1, DNTTIP2, NFKBIA, ALOX5AP, OSER1, CLEC4E, GPBP1, SCARB2, SLC25A24, PSME2, ACTG1, GSTO1, ALOX5, MCEMP1, CFL1, IRF1, PNPLA8, PPARG, RAB11FIP1, CYLD, RALB, ARRB2, SMIM30, PSMA3, PARP8, SYNE2, AFTPH, USP9X, BIRC3, ITGA4, CSNK1A1, FNIP2, TSC22D3, DDIT3, SUB1
Column: Table5.xlsx-neutrophils_IDEAS-RA

Genes (35): DST, TXNIP, PKM, DDX21, HLA-DRB5, SLC25A24, NPTN, B2M, RBPJ, ACAP2, PHF3, LYZ, GRB2, CFL1, PRPF38B, LAPTM5, ST13, NUCKS1, TMEM167B, CCNI, SPN, APLP2, TERF2IP, HNRNPH3, DARS1, YY1, FABP4, ALDH2, CSTA, PLIN2, NCKAP1L, SYNCRIP, PSMB9, PABPC1, PDIA3
Column: Table5.xlsx-neutrophils_IDEAS-SSc

Genes (94): GLIPR2, MCL1, HCK, EFHD2, GSTP1, STAT3, MT-ND2, HNMT, EIF5, OSER1, ALDOA, MT-CO2, BIRC3, CYB5R4, MT-ND3, RAD21, PARP8, CFD, RASGEF1B, TYROBP, CDC42SE2, ARHGAP15, NDUFS5, SEC11A, OAZ1, COX7A2, ZNF438, SLC2A3, ALCAM, TMEM167A, ATP6V0B, GRB2, ASH1L, ELOC, CAPG, PIAS1, MT-CO3, FN1, WIPF1, MYL6, ATG3, RBM23, CDC42EP3, SUCO, UQCR11, PPP1R12A, GCHFR, TMBIM6, SF3B1, DDX6, CDC5L, NEDD8, SNAP23, PFDN5, S100A4, CD9, ROMO1, HLA-A, ARHGAP30, NDUFB1, SEL1L, MGST3, UQCRB, XRN1, SUMO2, TAP1, LGALS1, ETS1, RAC2, NPC2, TMEM165, TAGAP, TMSB10, SERF2, MT-ATP6, KMT2C, C1QA, RNF213, HNRNPH3, HSP90AA1, CLK1, FTL, BTG1, HLA-DQA1, CD52, IKZF3, TNIP1, TMED9, GPRIN3, COX6A1, ITGA4, GPBP1, PPIA, OST4
Column: Table5.xlsx-neutrophils_IDEAS-IIP

Paper: PMC11543407 (part 1 of 8)
